Paper: PMC10172764 (part 4 of 7)
Gene lists read by software from the paper's tables and supplementary files (Rummagene). Names were converted to human gene symbols, whatever the organism studied; row order is not kept.

Column: LSA-2023-01962_TableS5.xlsx-Lung_Cancer_Experimental-Target_Gene_Symbol
Genes (1363): HSDL1 MX1 TMED4 ZNF429 ZNF566 BFAR B2M MINDY1 SDS NOL9 GAL3ST4 TAF8 PCDHB16 CMBL C15orf40 ZMIZ2 TRIM16 KLRD1 METTL2A KLHL27 S100P GGT1 YIPF4 MESD SFTPB TOMM40 TRIM72 LEO1 ZNF397 SERPINE1 TRIM65 ARF4 PIP5K1A ZNF841 DRAM1 TRAF5 TFDP2 N4BP2L2 TNFRSF25 CAPS GALM ADAP2 UGDH ST3GAL2 ARL16 ICAM4 SMARCA4 ITSN2 NUP155 FLCN QNG1 SULT1A2 RIPOR2 TEP1 CTSA NUCB1 ARSL ZNF460 GNPTG ZDHHC4 MOAP1 FLNA ECE1 ABL1 RNF24 PLSCR1 IQSEC2 ESYT2 LYPD1 TRIM27 THEM4 ERO1A LRRC56 SERAC1 FN1 ADAMTS4 TXNDC15 SNX20 SSR3 CAVIN1 H2AZ2 F2R BRCA1 ZNF668 PRRG4 ZNF619 EIF2B1 MTR MTRF1 RPAIN MYO1C GATC VPS52 PKD1 MTDH TCEA3 S100PBP SURF4 SYNJ2BP PSMD5 SPRING1 PLAUR SNED1 IGFBP3 IL17RB MRPS16 ALDH3B2 LRCH3 TMEM33 CTSZ SPN APAF1 HAVCR2 STX4 GMEB1 ACTR6 PRODH ZFAND2A SGCB ZNF623 RIGI CEP78 ZNF37A UBXN2A MYO3B SF3B3 MRTO4 GBP3 TTC9C MCM3AP GSTO1 RNF149 OTUD7B ZNF529 GDPD1 ENTPD5 C2orf68 CD24 SLC38A10 NUP85 ZNF518A TRIM69 CLINT1 MRPS15 INTS11 OPA3 MED29 CHEK1 POLE2 KRABD2 NDUFV3 TMEM170A LAMP3 XPNPEP3 POLG2 FUT2 AP1S3 SNX1 AEN CALCOCO2 MISO1 ARRB1 HAPSTR1 DYNLL2 TMEM97 NDUFC2 SPIRE2 C3 SNRPD3 DNAL1 PANK2 KREMEN1 GNE ICAM1 GCLM SCAMP4 PPP1R13L CENPH WDR4 HAUS2 CYB561D1 CLN8 FADS1 RGS20 MET STAT2 GLTP CDC27 LMAN1 MMP15 YME1L1 ABCC1 TAPBP FANCD2 CENPN STX2 XPOT AASS IDUA AAK1 RBBP9 FGFR1 CDH1 RSKR TMEM41B ARF3 PCF11 BSDC1 CLPX MED6 DPY30 TAB3 GSTM5 ZNF880 YWHAB WDR86 LRP11 PCBD2 LAMP2 DCUN1D4 C6orf141 PAWR PSAT1 C14orf119 TIA1 ISG20L2 ATP13A4 RPS9 MSR1 GPI KLHL6 ZNF621 PPIL3 PPIA PSMA6 GNL3L CD47 ITPRIPL2 CD38 TXNL4B ANAPC7 ADAT1 FNTA MBD5 ABCC5 TMEM130 TOR1AIP1 CRCP ASB13 CTSB CHCHD1 TNFRSF1B GON4L IL12RB1 R3HDM2 NGEF SLC20A1 ENTPD4 ZNF761 DRC8 MX2 DCAF16 IFI6 NCSTN ULK1 CCNB1IP1 PRKAA1 FBXW8 ZBTB3 MAFK MACC1 NUDT19 PSMC4 NPTX1 RABGEF1 OASL MALT1 IL17RD ELF3 ZNF714 SRP54 EMP2 TNFSF9 GPAT4 OAS3 SCNN1A UBE3C IMPACT SERINC1 XAF1 ACYP2 ATXN3 TBK1 GIPC1 IL17RA PRKCI ZBED8L PGS1 HSD17B12 GFPT1 LIMD1 CHURC1 WDR12 APOBEC3C EEF1A1 PLEKHG2 CPSF6 ZNF580 SLC26A2 GPCPD1 MS4A7 XTBD1 KCTD7 SHC1 CYCS EMILIN2 GOLM2 KIF1B GATD1 EIF3I IRAK1 GTPBP10 PRIM1 CDK9 INTS15 SERP1 TKT B4GALT7 ATG12 ACBD5 HIF3A IFI44L IDS PDE12 ZNF791 ALG1 PGAM5 EGLN1 EXOC8 ZKSCAN1 ITGA3 MAPKAPK5 GLDC ATP5MC1 RDH13 VPS13C YY1AP1 WIPF2 RDH11 PATJ SGTB NDUFS1 CENPL XIAP C3orf38 PLA2G10 STEEP1 SLFN13 AZIN1 MRPS27 SAMHD1 RAPH1 ARSB GTF3C2 ZCCHC10 ZNF500 TMT1A FASN PLIN5 SPAG9 APOL6 MAGT1 MMACHC TMOD3 NGRN ACOX1 SPC24 NOP58 LANCL1 FPGS HSBP1L1 NBPF9 SIPA1L1 ANGPTL4 RPP14 RBM3 NUDT4 DAPP1 PBLD GINS4 GPNMB IYD NFATC2IP NUP43 CXCL13 KLC1 HOPX STK32A DNAAF10 C4BPB ZNF713 RSRC2 PTPN18 PDCL ARRDC1 SLC25A43 C1RL CXCL16 CNP CIITA CACNB1 SOD2 COG3 DBT PCCB NIP7 SACK1H RAD1 SLC11A2 MGRN1 RND1 KCNJ14 C2CD4A SLC25A29 HFE FAABTP EIF2AK4 H2AC6 TEKT2 SNF8 CWF19L1 GNPNAT1 SDR39U1 CBX5 HEATR5A TCF7L2 VPS41 OPTN NDUFB1 ZNF417 PLIN3 F11R MRPL52 TRIM14 TRIR CCNG2 WDR6 PARP14 UBXN4 ADGRE2 BAG5 SNAP29 PRPF3 RNF19A ZNF780B CXCL14 CFD EIF2AK2 CDK10 TTF2 BICRA TOR1B APBA3 ZNF562 LRRC57 TCHP RPS19 TYMS SLC20A2 TCTN2 PHACTR4 ZNF600 UGGT1 AFMID GRWD1 POLR2J3 TMEM268 PTGR1 FHOD3 GMCL1 GTF2H2C QRSL1 ADAM19 FAM20B RPA3 PSME3IP1 RBPMS LGALS3 ST8SIA4 LIAS KIF1C ZNF264 IFI16 PEX26 ST3GAL5 H6PD NEIL2 KCNK6 GPC6 CYP2C18 KCTD20 CDC6 TNFRSF9 EMP3 ACER3 MEAF6 AGMAT RPL23 ZNF808 HIF1A SPG7 C22orf39 FTO CD209 TOP6BL SLC35A3 SLC24A1 PSMA5 PIGO LLPH ARSK RPL14 PLK4 ITGB3 COPB1 LNPK STK10 ARPC1A SH3BP2 CPT1A NBPF1 REV3L HP1BP3 SPATS2 GOLPH3L ZNF431 APOOL EIF2S1 CCDC120 ARPC1B CDKL1 TUBA8 VHL PRPF4 DCAF8 MRPL30 VPS53 RCC2 VWA1 SLC16A5 CIAO2A LTAP1 PKD1L1 MBD3 AGAP6 TOR1AIP2 HINT1 POLR1B RNF216 GLG1 LY75 KIFC1 FURIN SPIDR ZNF276 PTK6 PPM1K SLC68A1 BCAS4 LY6G5B COQ10B ZNF587 ZNF160 CRISPLD2 CDC5L SHPK ARHGAP11A DSEL ARFGAP2 LONP2 AKIRIN1 SHE DCTN5 PHC3 STMN2 ERBB3 PGK1 RFLNB PPP4R3B RPL23A ZBTB24 SLC25A15 GEMIN6 DNAJC24 HSDL2 UGGT2 SNRNP27 DNMT1 MCAT PROM2 OBSCN NFAT5 RNF114 SLAMF7 LAIR1 PURB LPP PRKCSH SLC25A45 SCAI SSU72 MICB CINP UPF3A MIS12 LHX4 BMPR1A RACK1 JAK3 HUNK POFUT4 PRR15L HEATR3 SNAPC1 PPIE GJC1 TMEM192 ATF7IP HLA-DQA1 SPINDOC IVD HNRNPF SSR4 ERAP1 OIP5 NSUN4 PRKAR2A PHLDB1 DCPS SLC35E1 GET4 BUD23 GLRX3 PCGF3 GNB4 C1QC ANKRD52 SSR1 ZDHHC9 ZNF669 GINS1 DPH3 PEX13 MCRIP1 OSGEPL1 NAT9 MPHOSPH8 MRM2 NDE1 CALR ABCC3 CAPN8 MTPAP TERF2 SYMPK DDX52 FHDC1 ALKBH4 DGKA LYST C9orf85 SINHCAF HERPUD2 MRPS21 RBBP4 UQCRHL COPA UBA1 TARDBP GOLGA3 SLC19A3 KCNJ8 IFNAR1 PCP4 DOP1B TIPE1 POGLUT3 PAQR5 MCCC2 ZNF528 SAMD5 YY1 RSL1D1 DOK4 LONRF3 TXNRD1 NT5C2 MEGF9 CEP97 CRTAP SUV39H2 HACD2 FAM177A1 RNF213 MRPS30 XRCC2 MICA C1GALT1 FARSB CYP20A1 RUFY3 PLA2G12A GLB1L3 PFAS SMARCA1 ERAP2 SLC16A4 SLC31A1 KANK2 PTGR2 IDH2 GSPT1 CDC42EP5 TP53 PACS2 CSF3R CSAD IKBIP POLR2D ZNF440 INPP5B GTF2F1 LRIG3 ABCF3 DENND4C GPR153 TMEM156 MFSD11 CATSPER3 MYORG APOBEC3D RAB11FIP1 VDR ABHD11 FOXK1 COQ7 ANKDD1A ZNF107 USP22 MDM4 RNASEH1 BTBD2 ESRRA MFN1 GTPBP3 GPR157 PI4K2B CSNK1A1 VTI1A C17orf67 BCAS1 BMAL2 PSPH AK3 SIKE1 STK4 RBM8A SOX4 MANSC1 ZFP90 SFXN2 ECHDC2 MED18 FAM3A TRAPPC3 NUCKS1 SLC35E3 HSH2D YJU2B EFNA1 ZNF117 SAV1 WDR5 EEF1AKMT2 SIN3B LYNX1 RBM5 RFC2 RAB2B FKBP11 CCNDBP1 ZNF91 GPR132 TRMT2B CHD3 UBB SEMA6C TLK2 MC1R ARHGAP26 TMEM127 EIF2S3 RPS20 LRRC36 SMYD4 VKORC1L1 PGPEP1 PAICS MFSD2A GABPB2 PROSER3 DNASE2 TPM4 LZIC RNF141 POLR1E EXOSC6 CSNK1D FCF1 RPL37A VPREB1 SLC38A7 VPS26C TNFRSF10B USP4 SLC35F2 GSR DPYSL3 CASP6 ZNF708 MREG FBN1 ITGAX PMS2 ZNF671 C6orf132 ARIH2 ZNF552 RPS29 ADA2 C11orf58 L2HGDH PCYOX1 MELTF RASSF1 APOBEC3F GGT5 CERT1 NCLN TNFSF10 ARSA CCDC125 WTIP TPMT DENR TMEM106A HNMT TUFT1 SLC30A4 TGS1 MAPK15 HCLS1 MEGF8 TRIM5 C2 LIF NASP DUSP16 LTO1 LIMS1 RGL3 AGTRAP HSPA5 ZNF462 MRPS10 ZC3H14 NAA40 GTF2H3 LRP5 BLCAP ZNF875 MRPS17 RTN4 RPL37 TOP3A NOM1 CCNYL1 CNPY2 LARP1B MFSD2B REEP3 ZNF718 LTBP3 ZDHHC20 RRM2 ZNHIT6 AURKA TM4SF1 TRIM38 RNF207 PDK1 DLGAP1 SEMA4B PLEKHB2 TMT1B NUP42 PIWIL2 RARRES1 SIRAL2 SEC13 PVR METTL8 AVEN MTUS1 PPP2R1B LPIN2 RNF212 HLA-DOA SSBP1 SKA1 ALDH16A1 ZNF785 ELAPOR1 RINT1 WSB1 NLRC5 METTL2B KIF3B ATM TAF11 WDR90 COX18 MDM2 CASP8 RPS13 GXYLT2 GNS USP8 BCL3 SGPP2 TMEM91 CHMP4C FBXO34 MYO6 NMRAL1 SYAP1 GNPTAB ECHDC3 ZNF707 SKAP2 GMPS FKBP1B CPM RPL13 TSPAN14 UFD1 PCYT1A DAP3 UPP1 DNM1L PPFIBP1 QPCTL CNOT8 RINL DNAJC22 ATP5MC2 STX16 ZFP30 SLC12A6 NXN GLS STAMBP PTPN14 ARHGAP1 MIGA1 TMEM45B STK38 DTX3L SLC25A32 GNB5 HOOK3 PIGM MXRA7 SNX21 MGAT4A CSRP1 MPV17 PECAM1 SANBR NEIL1 MUC20 APOL1 OSTM1 PLEKHA2 TGIF2 ATAD3C ANAPC16 CAMK1D TTC21B CD46 CHRAC1 FKBP9 LIG3 TXLNG MRTFB EZH1 TSNAX AHR SACK1E AP4S1 ZNF747 ACTMAP EFHC1 MED28 RRAGD NUDT16L1 DFFA ALDH3A2 POU2F3 ABHD2 ZNF69 TRUB2 DMAC2L ZNF639 PAPLN LRRC58 EXOSC2 PNMA2 MYO19 SSH1 SPACA9 MCM8 TRIM59 BST2 GSDMB USP54 HERPUD1 ALG9 LDAF1 IKZF3 KPNA6 NIBAN1 ICMT CLTC NEDD9 PXMP4 BKGD MSMP FAM178B PTGS1 FLAD1 PDPR GCNT2 RHOA ZNF141 UBA2 SNTB2 PPP1R3E ELP2 DHTKD1 PSENEN CLEC7A SLC9A7 PCCA FBXL20 ZNF320 VMAC VSIG1 GAS7 SERPINH1 NDUFB7 ZNF845 CC2D1B NICN1 SFXN1 ZNF626 GALNT6 BCAS3 CYTH1 LYRM2 ZNF74 CENATAC H1-4 RBM39 ZNF329 MYH14 DENND1A ADAM8 VKORC1 NPLOC4 CFLAR PECR ZNF813 NDRG3 ELF1 COL14A1 SLC66A1 VEGFA CASP10 ZNF544 SNAPC3 PDE6B SLC17A5 ARSD ZNF101 ZNF486 TXNDC11 ORAI2 SDHAF4 GGCX CNPY3 GNMT SOAT1 ETS2 KIAA1143 MAP4K4 BYSL GRB2 MAPK1IP1L TMPRSS3 SSR2 ANO4 TCP11L1 TMEM38A FOXRED2 TGOLN2 SLC12A8 C21orf58 RBSN LRP10 DHFR PRR11 TMF1 NAMPT SF3B2 AGFG1 NOCT HLA-E BTN3A2 TACC2 TMEM165 RNH1 ZNF652 ACBD7 IL10RB LZTS2 SLC2A6 AACS UBXN7 PIK3C2B CDK5RAP1 FGD2 FAM114A1 BRI3BP RFWD3 ENOSF1 ZNF83 TGM2 CTSS HP IL11 SERBP1 NCBP3 CLDN18 PNMA8A RPL30 CD40 VPS26B TNS4 RPL27A FASTK LSM7 CALU GSTCD CRIPT IL27RA TM7SF3 POLH COQ4 PLPP5 CCNI MFAP4 TCTA AKAP9 RHOBTB3 PLCXD1 PSPC1 ZNF90 CALCA FBXO27 TMEM50B STOM TIMM50 TMEM41A RBMS2 NIF3L1 PHAX ZNF701 SRFBP1 UBLCP1 RPS27L MRI1 VPS36 TSLIG3C EEF2K TAF13 BPNT1 IGBP1 RAP1GAP2 WAC HCFC1R1 DPY19L4 ZNF611 CCNB1 GRAMD1A RAB29 ITPA IFNAR2 ALDH3B1 HGSNAT DDOST SPCS3 SLC15A2 STX6 ESAM HELLS RAB11FIP3 BPHL CLCC1 GDF15 CCAR1 BTN3A1 GK DNAJA1 PLBD2 MAVS SEC14L4 LYRM7 FHL2 ZNF696 SLC2A11 MRPL20 ELOVL5 ZNF789 SYT11 GK5 CAVIN2 FIS1 CA13 ZSWIM7 TIMM29 RPL7L1 ZNF468 TMC5 SLC25A3 FGD6 FKBP14 CCDC69 NPHP3 SRP9 RIOK3 BCL10 MORN1 POFUT1 SCPEP1 MPV17L XPO1 SAXO2 FDPS DAPK3 POLR3H KCNMA1 GBP4 COX7A2 CATSPERG RPS23 SERINC2 MCM4 NR2F6 VPS4A NRIP3 AOPEP CERK CYB5B ARPC2 ANKRD10 PDP2 TMEM278 XBP1 DAPK2 SULT1A1 THEM5 STAT3 CSE1L TAF15 SYNRG CBFA2T2 LILRA6 HSCB ZNF14 DCAF11 HSD17B1 GANAB PSMB2 RGS5 TMEM120B KRIT1 CCL28 PTGIS GM2A CTSE PGC TBX19 TRIM56 CYP4F3 HLA-DQB1 TMEM119 KRTCAP2 TNFRSF10A DNAJC3 PPP1R12B PMP22 DUSP18 REPS2 TLE3 TMPO CDAN1 INTS7 ZYG11B DTWD2 DARS2 RAB1A SFT2D2 HSPD1 SLC25A16 NAAA PIGX CPNE1 KSR1 MAP3K13 RNF144B KCNE3 ABHD3 OPRD1 SPTLC2 ZNF710 FOXK2 EIF3L ZNF543 DDX19A PPP1R1B NLGN2 LFNG IRAK4 ARHGAP33 TUBA1C ZNF337 SCIN RD3 IRAK2 DGCR8 ZNF573 RSAD2

Column: LSA-2023-01962_TableS5.xlsx-Lung_Cancer_Experimental-Gene
Genes (1228): USP4 SLC35A3 SNAPC1 MBD3 CALR LZIC SIKE1 HACD2 GBP3 STK4 LRIG3 COX7A2 XPO1 SERP1 DBT CLTC LIMS1 ZNF652 APOL1 NR2F6 GTF2H2C PXMP4 MED18 DNASE2 MAPK1IP1L PDCL IRAK4 RASSF1 ZNHIT6 LAMP2 TOP3A ARPC1A TXNRD1 DNMT1 RNF19A IRAK2 NUP155 TMEM127 HSH2D PGPEP1 LYST GNB4 KLHL27 PLCXD1 ZSWIM7 APOBEC3C MYO3B SLC68A1 GANAB COQ7 MFSD11 CDK5RAP1 CHD3 APAF1 TKT MED29 RNF144B FAM3A GOLM2 QRSL1 PSPC1 MICB SAXO2 TNFRSF9 NBPF9 PHC3 SLC2A6 TUBA1C PPM1K PTGIS ZNF587 FOXK2 FIS1 ARPC2 NCLN TCTA SAV1 RGS20 MOAP1 STAT2 RAB2B SACK1H VMAC GAS2L3 EIF2AK2 DAPK2 MDM2 KPNA6 SSR4 CCDC120 TNFSF9 KLRD1 PECAM1 STAMBP GCNT2 SLC9A7 GNPTAB LPP PMS2 ZNF844 SHE ATP13A4 VHL BTN3A1 BRI3BP GMCL1 GPR132 ABHD3 MALT1 GRAMD1A GPI KCNE3 DARS2 PDK1 TXNL4B GALNT6 TPM4 DCAF8 UBXN4 SLC25A3 STK32A MX2 FKBP9 SIPA1L1 HNMT TERF2 CYCS LRRC57 CFLAR TRAF5 ACYP2 CLEC7A CRTAP RPL7L1 VPS52 EMP2 FBXO34 PRKCSH NT5C2 FLNA RNF207 UGGT1 CEP97 CACNB1 WIPF2 RPL13 ZNF440 NGEF NDE1 GPAT4 ECHDC2 SPACA9 SFXN2 PHACTR4 RBM39 ADGRE2 SFTPB TM4SF1 WDR6 SEMA6C NBPF1 CCNB1IP1 TUFT1 SPATS2 BORCS5 ELP2 DAPP1 DHFR CPSF6 ERAP1 GDF15 GK ANAPC7 ITSN2 NAA40 MYH14 S100P PTGR2 MCAT CEP78 LYRM7 CMBL NDUFV3 FBXW8 ZCCHC10 MRRF PEX26 ELF3 DNAJC24 METTL8 AP4S1 TRMT2B KIAA1143 PPP1R1B TCHP SPIRE2 DENND4C PECR XPOT NUCB1 ARSD MYO6 SRP54 TEP1 DCAF16 RAB29 FNTA CINP RSRC2 TMEM170A TOMM40 PCYT1A GLS PCDHB16 LTBP3 SF3B2 FGFR1 SPAG9 CCNDBP1 OSTM1 SERAC1 UPP1 MCRIP1 GMPS GPCPD1 TAF13 UPF3A RRM2 TMT1B NDUFS1 ALDH3A2 FHDC1 SEC13 UFD1 FASN FBN1 PTGR1 HLA-DQA1 RPL23A SNAP29 BICRA RBSN SGCB ADA2 PRPF3 PLEKHG2 FLCN ZNF669 OBSCN DAPK3 XIAP UGDH ZNF845 HSD17B12 CERK AASS ZNF600 ARHGAP26 SIRAL2 LZTS2 VPS36 TMED4 HUNK C2CD4A TSLIG3C SANBR NUP42 CIAO2A ARSA ALDH3B2 CNPY3-GNMT PPIL3 HCFC1R1 PRKAR2A ICAM4 RPS23 MFSD2A SSH1 PATJ CCAR1 SOD2 TOP6BL HERPUD2 PTK6 MOCOS VKORC1L1 FKBP14 EIF3L IL17RD ABCC5 FAM114A1 FKBP1B DNAL1 DCUN1D4 CSE1L SERINC1 POLR3H ALDH16A1 TRIM72 DHODH SLC35F2 ZNF718 ERO1A EEF1A1 FCF1 NPLOC4 SERPINE1 PSMB2 ZNF671 XPNPEP3 TMEM50B ASB13 COG3 PLEKHB2 TRIM56 PIP5K1A ENTPD5 VPS13C SDS GFPT1 OASL ZNF397 KLC1 STX2 LIAS PLAUR TRIM5 MRPS15 ISG20L2 AVEN DNAAF10 KCNJ8 CASP10 MAPK15 ZBTB3 NOL9 LONP2 RNF114 ITPA AGFG1 RPS9 PLSCR1 TCP11L1 GNL3L YY1AP1 REPS2 PPP1R3E HSPD1 TAF15 TSPAN14 DTX3L C14orf119 ARSB GSDMB LILRA6 PRKAA1 MRTO4 SFT2D2 SLC35E3 SLC15A2 MS4A7 LTO1 TTC9C LOC124903759 COX18 ZNF841 ZNF562 C6orf141 GATD1 PLA2G12A FN1 SHC1 ZMIZ2 GON4L SLC35E1 TMEM278 FADS1 SNAPC3 GRWD1 NEDD9 SAMD5 IDS INTS7 WDR12 NOP58 DRAM1 C3 ZNF621 ELF1 PSMC4 OAS3 RACK1 MRPL30 CYP20A1 MXRA7 DNAJC3 SLC20A2 AK3 ITPRIPL2 IMPACT IL10RB GALM CDC27 TNFRSF1B SERBP1 RPL37 GAL3ST4 ADAMTS4 LMAN1 CD46 MFN1 ZNF808 PGS1 MTPAP ZNF791 MRI1 ZBED8L CNP NDUFB7 TNFRSF25 MTR MCM4 CHST12 PSENEN UBB SPC24 PDP2 CRCP KRTCAP2 HSPA5 L2HGDH KLHL6 STX6 LRRC36 LRRC56 ECHDC3 EMILIN2 FOXK1 TRAPPC3 EGLN1 XTBD1 DTWD2 NAT9 ARRB1 TM7SF3 ZNF468 RBBP9 CCL28 SNX20 PACS2 ALG9 C15orf40 RPL14 UBE3C GMEB1 MYO19 RBM3 RPL27A AEN HSCB MMP15 TMF1 BCAS4 TRIM16 ZFP90 CDAN1 GCLM MAP3K13 PCBD2 RPL30 ITGA3 PRR15L SYT11 RPA3 GTF2F1 AGTRAP PGK1 MACC1 CBFA2T2 PLIN5 SULT1A2 CRYBG1 ZNF813 CPNE1 THEM4 POU2F3 TCEA3 BCAS3 KANK2 RIOK3 CDK9 PEX13 PSMD5 CDKL1 NFATC2IP RNF149 UBA1 SPINDOC ADAM19 NAMPT KCNK6 HSDL1 KRIT1 PLEKHA2 MARCHF2 CCNB1 UBXN7 YJU2B RBM5 PNMA2 INTS11 PPIE RNF213 C21orf58 OPTN TMC5 GDPD1 HEATR3 KIF1C ANAPC16 MPV17 TMEM268 IL11 SYAP1 POLE2 NICN1 BTN3A2 HSPA4L PRODH FGD2 ABCC3 AKIRIN1 LPIN2 CDC6 SIN3B DCLRE1C ACER3 TMPRSS3 SOX4 ENTPD4 BCL3 TMEM119 LTAP1 INTS15 RAB11FIP3 PDPR ARRDC1 AOPEP ALDH3B1 ZNF529 RABGEF1 C17orf67 RSAD2 AZIN1 SLC25A16 SH3BP2 TCF7L2 CDK10 GAS7 GGCX CNOT8 SLC11A2 DCAF11 VDR ZNF417 ICAM1 SRFBP1 HELLS NRIP3 CCDC69 MFAP4 HCLS1 RPS13 YIPF4 OPRD1 F2R PKD1L1 ANGPTL4 ARFGAP2 MRM2 GLTP RGS5 GEMIN6 MEAF6 MREG ZNF69 SNRPD3 CRISPLD2 ABHD11 ZNF431 POFUT1 STK38 SSR1 DCTN5 SLC20A1 ZNF544 SACK1E ZNF276 LNPK PRIM1 UVSSA HAVCR2 CTSE ZNF74 CLINT1 RAPH1 COQ10B SPG7 AGMAT SCAMP4 RAB1A MAP4K4 CALCOCO2 VPS26B RNASEH1 NLGN2 SLC38A10 SGTB TBK1 TIPE1 F11R GOLGA3 PDE6B TNFRSF10B CD209 KCTD20 WDR90 TXNDC11 CWF19L1 H6PD KCNMA1 PGAM5 JAK3 SERINC2 BPHL PANK2 BKGD ENOSF1 MSR1 EXOSC2 MINDY1 SNF8 APOL6 MFSD2B MICA FDPS ARPC1B TMEM38A CPM MMACHC IL27RA DHTKD1 ECE1 WDR4 MTDH RPS19 VTI1A FBXL20 BPNT1 FTO BCAS1 ANKRD52 RGL3 MRPS27 APOBEC3D ZNF875 LGALS3 ZDHHC4 TNS4 LAMP3 CCDC125 ST3GAL2 TRIR TMEM130 GABPB2 RUFY3 ZNF626 ANKRD10 CYB561D1 ZNF264 RPS20 ACOX1 NUP43 STK10 AAK1 DPY30 AACS SLC16A5 MYORG ZKSCAN1 FLAD1 DDX19A PAPLN APOOL DOK4 CASP8 STEEP1 MIGA1 NLRC5 PRORP ARL16 WSB1 C9orf85 YME1L1 SEPTIN11 CLN8 LRRC58 CTSB DLGAP1 TRIM14 PIGX PPP4R3B RHOA CALCA MAGT1 NPTX1 ABHD2 EIF2B1 TRIM38 QSOX1 PMP22 SSR3 ZNF90 NOCT LY6G5B GTPBP10 SLC17A5 RFWD3 PKD1 MCM3AP BTBD2 CYB5B SPN IYD MGAT4A IL12RB1 SLC26A2 DAP3 TMOD3 AFMID TOR1B C11orf58 AP1S3 SNX1 NFAT5 HOPX CALU SERPINH1 MAFK ZYG11B GSTO1 SSU72 SLC30A4 CXCL14 CBX5 WDR86 TGOLN2 EXOC8 MX1 ACTR6 ITGAX SPTLC2 KIF1B ESYT2 TMEM41B CSAD RND1 CENPL SCIN INPP5B NDRG3 FURIN SKAP2 RPS29 DNAJA1 CERT1 SLC25A32 ABCC1 ZNF714 HSD17B1 ZNF486 SF3B3 VPS4A TGM2 CD47 PTPN18 OTUD7B ZNF33A ELOVL5 ZNF566 DENND1A POGLUT3 AHR ZNF141 CENPH ETS2 PROM2 CAPN8 PPIA ZDHHC9 NCBP3 ZNF101 ACBD5 MRPL52 FAABTP RNF216 ATAD3C HLA-DQB1 CPT1A MIS12 CC2D1B NDUFB1 TLE3 RPL37A MRPS10 RINL SMYD4 DPY19L4 CATSPER3 CHMP4C BRCA1 PIGO NASP POLR1B FAM20B TNFSF10 SRP9 CFD TAF11 SLC12A8 TMEM33 DGKA PURB CLDN18 RPS27L PGC SSBP1 SLC16A4 FKBP11 ZNF785 CTSA ARSK PPP2R1B LRP5 IGBP1 CHRAC1 CCNYL1 GJC1 PSME3IP1 SLC2A11 ABHD18 TACC2 PCCA ZNF500 EEF2K NAAA TGS1 R3HDM2 SEC14L4 SLAMF7 CYTH1 VSIG1 IFI44L KREMEN1 FOXRED2 ZNF611 USP22 GXYLT2 APOBEC3F PFAS LRP10 SLC66A1 IL17RA SPCS3 GSTM5 GM2A RRAGD S100PBP GLRX3 RHOBTB3 EFHC1 NIBAN1 ARSL MGRN1 PRPF4 SLFN13 PNMA8A GIPC1 TP53 GOLPH3L CTSZ CSNK1A1 GBP4 BCL10 ZNF337 ATF7IP ERBB3 FBXO27 EEF1AKMT2 ZNF639 RFLNB C1GALT1 TCTN2 IGFBP3 MANSC1 XRCC2 RTN4 ACTMAP SMARCA1 GNS GLG1 IVD EFNA1 SNX21 ZNF160 PSMA5 NUDT16L1 IKBIP PCGF3 IFI16 MBD5 CTSS RAB11FIP1 TTC21B GPR153 RBPMS ORAI2 PLBD2 CSNK1D PCP4 ATP5MC2 C4BPB RIGI GTPBP3 SKA1 HNRNPF DNM1L ESRRA STOM PAWR N4BP2L2 SPIDR HAPSTR1 H2AZ2 SURF4 FPGS POLR1E MEGF8 HINT1 RCC2 SSR2 LIF VPS53 METTL2A ADAM8 TMEM97 GGT5 ZNF518A SLC25A43 SULT1A1 TOR1AIP2 MYO1C TMEM45B ZNF320 SLC12A6 BAG5 TXNDC15 LEO1 KRABD2 TNFRSF10A POLR3D RIPOR2 VPS26C TMT1A UBA2 TRIM27 HIF3A ICMT GINS1 KSR1 GRB2 CCNG2 GATC SLC25A29 GET4 RGP1 RSL1D1 MAVS MISO1 POLR1A GNE SMARCA4 DSEL PROSER3 CENATAC TIA1 PSPH MRPS17 IFI6 RPL23 PHAX PARP14 CD40 GFM1 RBMS2 POLR2D PPP1R13L MRPS21 TPMT ALKBH4 LLPH SLC19A3 SOAT1 HP1BP3 IFNAR2 TAPBP MRPL20 ANKDD1A PDE12 NSUN4 SDHAF4 STAT3 ZC3H14 SYMPK SLC38A7 CDH1 MED28 FGD6 YWHAB CSF3R C1QC IDH2 RFC2 IFNAR1 TMEM41A GPNMB QNG1 PLIN3 LDAF1 LYRM2 SPRING1 HLA-DOA GK5 RPAIN PIGM CASP6 BLCAP GSTCD CD38 PHLDB1 TMEM165 SEMA4B IQSEC2 MPV17L SYNRG BMPR1A EIF2AK4 DDX52 CAVIN1 ZNF329 MRTFB SINHCAF HFE LRCH3 KIF3B FUT2 GTF2H3 HLA-E ULK1 TARDBP GSPT1 RNF212 DNAJC22 PRRG4 WTIP PIK3C2B BUD23 HEATR5A ZNF91 CCNI ZNF552 GNPTG GNB5 BSDC1 ZNF581 EIF2S3 CLPX XAF1 COQ4 NUCKS1 IDUA MCCC2 CAMK1D CXCL16 TRIM65 COPB1 APBA3 PBLD ZNF429 FAM177A1 ST8SIA4 BFAR MESD DFFA NMRAL1 PAICS PI4K2B SLC31A1 EMP3 HAUS2 WAC WDR5 MRPS30 TMPO CATSPERG ZNF696 C1RL HOOK3 TRUB2 REEP3 DPH3 CDC42EP5 ADAP2 NEIL1 KIFC1 ATXN3 LAIR1 NCSTN ARHGAP1 PRKCI AGO3 COPA XBP1 GPR157 ZNF83 POFUT4 MTRF1 OPA3 LSM7 SLC24A1 DRC8 CHCHD1 UBXN2A DMAC2L PCYOX1 NEIL2 ADAT1 IKZF3 KCNJ14 SNTB2 CRIPT DOP1B GLB1L3 C22orf39 FASTK MELTF MET NOM1 JPT2 SCNN1A NIP7 VPS41 MDM4 ATG12 NIF3L1 ST3GAL5 PVR CXCL13 TFDP2 UGGT2 NXN PPP1R12B GSR ZNF107 RNF141 DENR EZH1 SCPEP1 EIF3I TAF8 ELAPOR1 ARIH2 RAP1GAP2 RBM8A TMEM91 SFXN1 GNPNAT1 VKORC1 RPP14 PRR11 ZNF780B HSBP1L1 CIITA QPCTL CHEK1 MEGF9 TMEM106A SGPP2 SLC60A2 EXOSC6 LRP11 ARF4 C6orf132 ZNF789 AKAP9 TIMM50 PTPN14 TMEM156 RINT1 TMEM120B GPC6 ZFP30 IRAK1 MED6 CA13 TTF2 HERPUD1 ESAM MORN1 ZFAND2A PRXL2A METTL2B CYP4F3 TMEM192 TOR1AIP1 BYSL NUDT19 AURKA

Column: LSA-2023-01962_TableS5.xlsx-MEF-Target_Gene_Symbol
Genes (181): FASN MET PKD1 TRIM56 SIPA1L1 NUP155 AKAP9 HEATR5A GBP3 KLC1 TLE3 STAT3 MYO6 MYO19 DGCR8 MYO1C SMARCA1 NPHP3 MAP4K4 LY75 KIF1C TTF2 REV3L PLK4 ABHD2 FANCD2 DNAJC3 AHR ITGA3 GABPB2 USP54 VPS41 SLC12A6 ERBB3 ICMT ADAM19 PARP14 MTR UGGT2 PCCB PPP2R1B TXNRD1 SPTLC2 CALU SLC38A10 COPA PCF11 KIF3B COG3 MDM4 CHMP4C PRKAR2A XPO1 PPFIBP1 RUFY3 YY1 RFWD3 HOOK3 XIAP PURB BRCA1 SF3B3 RRAGD NLRC5 ATM FBN1 NFAT5 DENND4C CLPX VPS13C ECE1 TGS1 OPTN DNMT1 ITPRIPL2 LIG3 CAMK1D XPOT TAB3 SPN RAP1GAP2 NDUFS1 PPP1R12B APAF1 UBE3C CFLAR SYMPK PI4K2B DSEL LPIN2 IL17RD MALT1 FAM20B CC2D1B PHLDB1 GSPT1 CYTH1 GNPTAB GON4L KSR1 CERT1 PDPR FLNA DTX3L SPAG9 MTUS1 MAP3K13 ZDHHC20 CBX5 RNF213 GNL3L PRKCI LIMD1 MEGF8 RHOBTB3 KIF1B ACBD5 GLS CHD3 UBXN7 EXOC8 XPNPEP3 ZYG11B ESYT2 ABCC1 GFPT1 CLTC GLG1 ITGB3 TOP3A STK10 BAG5 CEP78 LHX4 RIGI MCM3AP NOM1 RNF19A ITSN2 INPP5B ARRB1 PTPN14 USP4 SNTB2 SMARCA4 PFAS WDR90 GOLGA3 EIF2AK2 FGD6 GK5 UGGT1 GBP4 HEATR3 CBFA2T2 LYST TTC21B SPG7 C3 MFN1 STK4 LRRC58 LRIG3 OTUD7B TEP1 SF3B2 ZKSCAN1 FN1 WDR6 TCHP EMILIN2 TCTN2 EIF2AK4 PHC3 FHOD3 LEO1 RAB11FIP1 GOLM2 ADAMTS4 LPP NIBAN1

Column: LSA-2023-01962_TableS5.xlsx-ADeditome_Experimental-gene
Genes (5): GPSM1 DACT3 STXBP5L ZNF680 PDZD4

Column: LSA-2023-01962_TableS5.xlsx-p150_dependent_Z-DNABERT-geneSymbol; LSA-2023-01962_TableS5.xlsx-p150_dependent_Experimental-geneSymbol
Genes (94): EXOSC6 LYRM7 NDUFS1 BCAT1 CDS2 PHAX CENPN PUM2 STAM PHACTR4 UBXN2A ATG12 GGCX RBBP4 COPS2 MRPS30 NOL9 ERCC6L2 TMEM170A GJC1 F11R UBB CCDC138 ZNF557 SERBP1 SPCS3 EIF2AK2 OTUD7B XPNPEP3 DDX52 CEBPZOS ERO1A VHL VPS41 MPHOSPH8 SAMHD1 SLC25A23 WDR12 AIF1L SOD2 MAN1A1 POLR2D ACOX1 GM2A RNASEH1 PEX26 FAM20B DESI1 GNL3L RFLNB HAUS2 RPL37A NOCT GINS1 CDC27 MDM2 HOOK3 SNRPD3 ALDH6A1 KNL1 ZC3HAV1 TMT1A SMAD9 EVI5 PAICS ICMT FOXRED2 RBSN SSR3 RPL23 ZNF326 KIAA1143 MRPL30 DDX6 DHFR ZNF101 SLC35A3 GNE SF3B3 DENR NXPE3 MDM4 XIAP PPIA CEP78 GNB4 PRR11 GSTCD XTBD1 MRTO4 ZNF714 ZYG11B UGGT1 STK4

Column: LSA-2023-01962_TableS5.xlsx-ADEditome_Z-DNABERT-Unnamed_7
Genes (165): ODAPH NCOR2 ACSL4 CHMP1A CHID1 ANAPC10 RAB40B SLC12A2 SCAI ZNF480 PUS10 PPP2R3C GALNT17 GMEB2 FIS1 VOPP1 BCAS4 AGPAT3 ZMIZ1 SH2D3C PRKCB HIP1 ANXA7 ACBD4 PDCD7 EPHA6 GRB2 MAP4K4 SF3B3 ARHGEF2 EP400 TTYH3 LSAMP RALGDS KCNN3 ZNF438 NFAM1 CLASP2 UBE2D2 MEF2B ROBO2 PIP5K1C CSNK1G1 FANCA TOM1 BTBD9 CEP89 GNG7 COX8A SH3GL3 FYTTD1 FAM110D KCNQ3 CLASRP MDGA2 PDE1A LARP1B DHX8 EIF4EBP2 CNTNAP4 MAP3K10 MCF2L DHX9 JMJD7 TSLIG1 ATP5MK PTCD1 STX2 SCARB1 PLEKHD1 FGF14 PPIL3 ACAD10 WDR5 KDM4B OPCML ZDHHC16 ZNF696 ATP6V1E1 DAGLB SFSWAP CDK13 BUD23 PSPH FARS2 PRKAG2 ATG12 POLE2 KLC1 STXBP5L MATR3 TRAF3 MRPS27 MOB3A SLC8A2 NLGN4Y UNC13A STS CRYL1 TOM1L2 CYB5D2 DLGAP1 ZNF680 DBNDD1 RPS3 POM121 LRFN5 KHDRBS2 ZNF586 SLC25A39 MAG VPS45 GPSM1 SCAMP5 ZNF34 COPE SLC4A8 IPCEF1 DPP10 PRELP STK32C SMIM45 CFLAR DACT3 SPOCK3 ZNF512 KCTD16 UNC80 COL18A1 PSEN1 DENND5A PFKP NALF1 ECHDC2 SRRM4 SLC27A1 PLXNB2 GRIPAP1 PIH1D1 PRR14L NEGR1 KAT8 MED13 SOD1 PPARD CADM1 CLUH TAF12 RHOC NRCAM UGGT2 SNTG1 ZNF709 RNF2 RBM39 ESYT1 UBAC2 FBRSL1 LANCL2 RBFOX1 PDZD4 TMEM181 CEP295NL PHYHD1 IRAK2

Column: LSA-2023-01962_TableS7.xlsx-gnomAD-pLOF_Experimental-Unnamed_7
Genes (717): KLHL21 FRMD1 PEAR1 POM121 DGKQ HAS1 ZNF205 SLC27A3 CSMD2 SPAG4 TRABD2A EPDR1 ITPR3 ZNF648 NKX6-3 FBXW9 NMT2 LAD1 ZDHHC1 PLXNA3 UNC13B ADGRA2 KLHL17 PLXNB2 FBXO2 TRIM11 PRR29 FBXL18 ATP8B3 AGRN ADCK5 ZNF48 CFAP410 GALNT17 OTOF CCDC102A PCDHGA8 LRFN3 NLRP6 CYP26C1 LOXL3 TBC1D10C MYH7B APCDD1L HOXB5 ZNF628 LIN37 FBXL8 MED16 BOK ERCC2 CREBZF ZNF646 RECQL4 LRFN2 NPBWR2 KCNA5 H6PD TCF3 FNDC1 HLA-G DNAH14 GRIN2C TOR4A AHRR SHB PAQR6 GSC2 P4HB SNED1 MYORG LRRC26 PCSK1N CLDN14 PPP1R3G LY6D SLC19A1 MMRN2 FUT7 PIGZ RASAL3 ATP6V0E2 ZC3H12D ROBO3 INAVA ADRB3 BTBD19 HS3ST3A1 NAT16 NKX2-3 ARHGEF40 CERCAM ARHGAP27 DUS1L CBR1 KIFC3 EVA1C DNAAF3 GFRA4 CHST6 WFS1 RBCK1 GPR25 ZNF414 UTS2R RASL10A FZD1 ISYNA1 PXDNL EML3 KCNC2 ENKD1 TNK2 PLEKHG2 HS6ST2 JAM3 DCXR SSTR1 MAST1 NKX2-8 SSTR4 C2CD4A RARRES1 AMIGO3 KBTBD13 CROCC2 BCAR1 AJM1 C11orf96 RNF224 NOP53 HHIPL1 PCDHA10 FBXL6 ZNF536 ST6GAL2 ASZ1 CDCP1 NCKAP5L ABCG8 LHX9 SPHK1 PODN INPP4A FBRSL1 PLCD3 PLEKHN1 GAL3ST3 ATAD3B CARNS1 SH3TC1 CDKN2A AXIN1 C2CD2L PCDHGB1 FGF20 PDCD7 PCDHA8 PPM1N MUS81 CHST7 RPL3L MEGF6 HTRA4 RAX2 HCN3 C10orf67 SNTB1 ENOSF1 DUSP15 ALOX15B GDF1 EVPLL RUNX1T1 FAM178B PTPN21 AMH SKOR1 PKD1 BOC KLHL26 ASB2 ZNF672 TRIO ITGB4 SCT ARHGAP28 PLD4 ANO7 SGSM2 MAP3K21 GPR135 THBS2 MAST4 KCNT1 OBSCN TUSC1 CHSY3 RNF32 PRPH HYAL1 FZD8 PCDHA12 SLC6A11 GSE1 ANKRD65 TEN1 CDC42EP2 PLXND1 KBTBD11 MYO16 FZD5 GDF6 DEGS2 ARHGEF26 ASGR1 FOXB2 PRSS36 GRIN3B WRAP73 ZNF703 PTX3 LCN10 A3GALT2 STK25 DCST1 P2RY2 PWWP3A PITX2 TELO2 IRF2BP1 TEDC1 CDC45 NOA1 MYL7 ELMO3 MYO15A CILP2 ARTN CES4A IRX4 PPP1CA GAS6 CHID1 IGSF9 PCDHGA2 UMOD HTR1A IDUA MESP2 SSTR5 TBC1D1 PCDHGB3 NKD2 HIP1R WNT7A MYH6 ANKRD16 ANKRD2 NOXA1 GAMT MATN4 ASPDH KIRREL2 LAMB1 SFRP4 KANK3 PRMT6 GCGR SPTBN5 CYP2U1 CES2 DMRT3 FBLN7 SLC67A1 OBSL1 BTNL9 ZNF786 RARRES2 AMN AMER2 TMEM94 VSTM2B INSYN2A ZNF575 LRRC8E PCDHA4 KIF26A PCDHA9 TRPC7 HSPA2 PTH2 CYP24A1 TEPSIN PIDD1 RCN3 GPRC5C BEND5 CHADL ZNF467 DUSP7 DCHS2 HIC2 PTP4A3 PCDHA2 EGR4 B4GALNT4 NCLN LPAR5 UMODL1 ABCC8 RASSF1 CITED4 CMTM8 WDR97 SMAD6 PLSCR3 SPMIP6 SLC49A3 KCNV2 PAK4 NELL2 LRRC14B CFAP100 EPB41L3 MAP1S PNPLA7 ADAMTSL5 UTF1 TBX10 DBX1 UBASH3A TEKT4 HYI ADAD2 EPHA10 LRRC43 CFAP61 FUT1 SPIRE2 SCRT2 C2CD4B EXOC3L4 ARHGAP39 SLC16A10 ZBTB7B LOXL1 CAPN10 DMWD MNT SLC9A1 PCDHB7 HS3ST3B1 KCNG2 SCAF1 KLF1 HAPLN4 KCNA1 LHX3 FREM3 RIMS3 ZNF709 KRT86 POU3F1 CHDH LINGO3 EXOSC4 CALHM6 CPTP C5orf47 RREB1 PCDHGB7 HES6 FRZB FGF11 WDR90 INSM2 EFNA2 SLC9A3 CD1D LRP5 TRIM35 ZNF74 ANHX MLC1 GCK UBXN6 APOA5 ZNF784 FOXF2 OPN4 HIVEP3 KIFC2 PCDHA1 NPW MZF1 UBAP1L LRRN4 PTGER2 PTPRN TRPM5 ASPG B3GNT6 COL18A1 SLC27A1 FADS1 ADGRD2 ZNF785 ZNF837 TMPRSS9 CDC42BPG FAM20A CNTNAP3 DSG4 INSM1 VMO1 TTLL11 PTPRS CNGA4 ALDH3A1 ARRDC2 CYP1B1 KLHL35 GRM6 MAPK3 LRP3 CAVIN1 OR10Q1 NAXD DYNLT4 ABCA2 MCF2L IGFBP1 EXOC3L1 TLL2 ADAMTSL2 GPR149 TRAPPC5 PLPP7 PLCB2 ITGA2B NPFFR1 RHOBTB3 NMUR1 FFAR4 OSBPL5 SACK1H ARHGEF1 PCDHA6 EPHA8 C9orf50 KY ARFGAP1 PCDHGB6 HSF4 CCN2 SEMA4D TRIM62 ESPNL PITPNM1 CTU1 SPAG1 PCDHA7 ABCG5 NFATC1 NFIX CCR10 GIPC3 ADAMTS14 SPATC1L LMTK1 NTSR1 GSTP1 LAYN PTCHD3 LHB GPT MINK1 IKZF1 BCL6B RPS6KA4 PLEC TESK1 TUBGCP6 RGS9BP SLC75A1 IGFALS DYSF FZD7 HSD17B14 SYCE1L HPDL PCDHGA5 SLC25A1 ZNF775 TSSK6 DRD5 FIZ1 ANO9 MVD ZGPAT KIAA1614 PLPP2 NIPAL4 SIPA1 TBL3 ZNF319 BHLHA15 SLC26A8 ZNF696 FKRP DRD4 TUBGCP2 GPR6 PLPP6 ZNF324 COL27A1 KCNC3 GJC2 STAB1 RPS6KA2 ELL FZD9 FGFRL1 PIEZO1 STX11 HBQ1 PCDHA5 SIGLEC15 QSOX1 ZNF71 LCN15 THAP3 ABHD17A AMPD2 CORO1B DCTN1 LYNX1 PACSIN2 HSD11B1L NTF4 ZNF668 SUSD2 HGS B3GNT9 KCNK13 GPSM1 PITX3 GNB1L MRPS26 GPRC5B NGFR SCRN1 DOCK6 KCNQ1 PTGER1 SLC16A11 TNFRSF11B UCKL1 TMEM250 CCDC166 MUC6 PFN3 SPRED2 GAL3ST2 TMEM151A C8orf34 NTN3 DPEP3 ASCL4 RBP1 COL13A1 LTK EXOSC6 MAN1A1 MCTP1 GIGYF1 GALR1 PPP1R3D LAMA5 VIPR2 NPHS1 LAMA1 SUSD5 MMP17 TRAPPC12 ZC3H4 EHBP1L1 PCSK9 TNXB S1PR5 AGAP1 COL9A2 ADSS1 IL17REL SEMA6C COL6A2 MIB1 SIX5 MOCS3 WFIKKN1 GABBR1 PANX2 PCDHA13 KISS1R ATOH7 ANKLE1 PLXNB1 KCNV1 KLF11 MST1R AEBP1 HDAC10 LTBP3 GNA14 BHLHE23 CRHR2 EFCC1 HOXD1 MISP3 CHST13 GFPT2 ZNF76 CARD9 OPLAH URB1 BIRC7 SPRY4 PCDHB5 ADAMTS16 MEGF11 RNF207 GPR158 HS3ST6 APBA1 AVPR1A PCDHA11 CACNA1I SOX15 PROC PRSS21 BMP1 TBCD KCNQ4 COL7A1 JPH2 ABHD15 HKDC1 MYBPC2 TPM1 AKR7A2 PCDH8 RXFP3 GDF7 MATCAP1 CYP2A13 SPSB3 BRSK2 DLL3 SACK1G PCDHB12 MYBPH SLC10A4 TAS1R3 ITGA3 NEU2 IMPDH1 SPTBN2 GAREM2 TRPM4 XAB2 KCNJ14 MCOLN1 TTC22 MISP PCDHB13 CLDN23 ZNF469 LMF1 SELENOO TRIM7 ARMH1 DGKZ MUC2 SHC2 SYNM BEST4 DPP7 ADAMTS10 ATOH8 CD34 ALKBH7 KLHL34 CYP21A2 NKX2-6 TNFRSF18 CLSTN3 RHPN1 ALDH16A1 LTB4R B3GALT6 FAT2 SEMA4C KLHL25 NEFH ISL2 SLC4A11 PCDHA3 TOP3B SLC34A3 RRBP1 PCDHGA1 HOXD12 MYF5 IL4R ADGRA1 OTOP1
